Paper: PMC9987596
Gene lists read by software from the paper's tables and supplementary files (Rummagene). Names were converted to human gene symbols, whatever the organism studied; row order is not kept.

Column: mmc1.docx-0-Protein_Gene
Caption: Supplementary material
Genes (15): METTL3, YTHDF3, METTL14, FBL, NOP2, DIMT1, WTAP, ALKBH5, ALKBH3, EIF3A, YTHDF2, METTL5, NSUN5, FTO, GAPDH
